Paper: PMC4748111
Source: Rummagene, which extracts columns of genes from supplementary tables. Genes are given as human symbols even where the study used another organism, and not in the table's order.

Column: ncomms10605-s7.xlsx-Sheet1-Supplementary_Data_6_Summary_of_GRAIL_results_for_significantly_and_suggestively_associated_SNPs
Caption: Supplementary Data 6Summary of GRAIL results for significantly and suggestively associated SNPs
Genes (44): ROBO1, EDNRB, FGF3, KLF12, AGAP1, SCEL, FMNL1, CLK3, NID2, GFAP, PLCD3, ARID3B, DNAAF19, FRMD4A, FGF4, CYP1A1, SHROOM3, HEXIM2, EDC3, CCND1, ACBD4, DCAKD, GNG2, SLAIN1, SPATA32, ASB18, PRKCE, GATA3, HEXIM1, C1QL1, RTRAF, CYP1A2, UBL7, LTO1, PRPF18, GBX2, KIF18B, NRP2, EPAS1, EFTUD2, PARD3B, FGF19, NMT1, SEMA7A

Column: ncomms10605-s7.xlsx-Sheet1-Unnamed_4
Caption: Supplementary Data 6Summary of GRAIL results for significantly and suggestively associated SNPs
Genes (13): EPAS1, FGF3, NID2, FRMD4A, SHROOM3, EDNRB, ROBO1, SEMA7A, GATA3, KLF12, PLCD3, PARD3B, GBX2

Column: ncomms10605-s13.xlsx-Sheet1-Unnamed_13
Caption: Supplementary Data 12Potientially functional variants identified in 21 craniofacial microsomia patients in 13 associated loci using whole genome sequencing method
Genes (9): EPAS1, GATA3, SEMA7A, PLCD3, SHROOM3, NRP2, ROBO1, ARID3B, KLF12

Column: ncomms10605-s3.xlsx-Sheet1-Unnamed_10
Caption: Supplementary Data 2Functional annotation of genotyped and imputed SNPs having P < 0.05
Genes (45): KLF5, LOXL1, PRPF18, SLAIN1, CYP1A2, PARD3B, CYP11A1, PTGER2, FGF3, KLF12, CCDC33, ART3, ASB18, SNRPN, NID2, SCAMP2, SEMA7A, NMT1, EDC3, NRP2, EDNRB, DCAKD, TXNDC16, GPR137C, CSK, MAP3K14, EPAS1, CYP1A1, FRMD4A, SHROOM3, STRA6, SCEL, UBL7, PRKCE, FMNL1, ARID3B, SCARB2, AGAP1, DRC11, RTRAF, GNG2, ANO1, CLK3, ROBO1, TAF3

Column: ncomms10605-s5.xlsx-Sheet1-Unnamed_4
Caption: Supplementary Data 4SNP-centric eQTL analyses performed with lead SNPs and their close proxies (r2 > 0.8)
Genes (34): KLF12, FGF3, FGF19, LTO1, NMT1, SEMA7A, GFAP, SCAMP2, CYP1A1, EDC3, HEXIM1, NID2, DCAKD, PARD3B, CCND1, EDNRB, EPAS1, ARID3B, STRA6, SHROOM3, ROBO1, PRKCE, GNG2, RTRAF, FGF4, CYP1A2, PRPF18, DRC11, TXNDC16, HIGD1B, FMNL1, FRMD4A, ACBD4, SLAIN1

Column: ncomms10605-s12.xlsx-Sheet1-Unnamed_10
Caption: Supplementary Data 11Novel(not reported in dbSNP 138) missense and frameshift variants identified in 21 craniofacial microsomia patients in 13 associated loci (1 Mb surrounding lead SNP) using whole genome sequencing method
Genes (32): MYEOV, NPAP1, FRMD4A, SHROOM3, FRMD6, PLCD3, GOLGA6A, MAN2C1, GJC1, DBF4B, PRKCE, PML, ASB18, IGHMBP2, SOCS5, KLF12, CCDC33, SRBD1, GOLGA6C, TMEM247, ART3, FMNL1, SCARB2, CSPG4, GFAP, PRMT2IP, ISLR, CSK, GATA3, ISLR2, HEXIM2, CYP11A1
